Paper: PMC13669193 (part 2 of 2)
Gene lists read by software from the paper's tables and supplementary files (Rummagene). Names were converted to human gene symbols, whatever the organism studied; row order is not kept.

Column: Supplementary_file_1.xlsx-APPdp_DEGs-Unnamed_0
Genes (777): ABCA12, ABCA13, ABCB4, ABCC8, ABLIM3, ABTB2, ACOT1, ACOT2, ACTA1, ACTC1, ACTN2, ADAMTS8, ADCY8, ADCYAP1, ADCYAP1R1, ADGRA1, ADGRF5, ADORA1, ADRA2A, ADRA2C, AFAP1L1, AGA, AGAP1, AGBL1, AGBL4, AJAP1, AKAP6, AKR1C1, ALDOC, ALPK3, AMIGO2, ANKRD24, AOC3, AP1S2, APOBEC2, APOL2, APOL4, AQP4, ARFGEF3, ARHGAP30, ARHGAP36, ARHGEF28, ARPP21, ARRDC4, ARSL, ARX, ASB4, ASB5, ATP1B4, ATP2A1, ATP2B2, ATP8A1, B2M, B4GALNT3, BAMBI, BARHL2, BCAS1, BCL11B, BDNF, BEND4, BEST3, BHLHE22, BHLHE41, C10orf71, C11orf96, C14orf132, C1QL1, C1QTNF1, C1QTNF6, C1R, C1S, C1orf105, C4B, C4orf54, C5orf46, C6orf141, CA10, CABP7, CACNA1A, CACNA1H, CACNA1S, CACNA2D1, CACNA2D4, CACNB1, CACNG1, CADM1, CALN1, CAMK2A, CAMKV, CAPN5, CASP6, CASQ2, CASZ1, CAV3, CAVIN2, CAVIN4, CBFA2T3, CBLB, CBLN1, CBLN2, CCDC141, CCDC152, CCDC88B, CCER2, CD163L1, CD177, CD36, CD38, CD40, CD82, CDCA7, CDH13, CDH15, CDH23, CDH3, CDH7, CDHR1, CDYL2, CEACAM1, CEBPD, CEMIP2, CERKL, CFAP44, CFB, CFC1, CFI, CHAT, CHDH, CHGA, CHRM2, CHRNA1, CHRNA3, CHRNA4, CHRNA9, CHRNB4, CHRNG, CHST1, CHST8, CHST9, CHSY3, CKM, CLCN4, CLEC18B, CLIC5, CLSTN2, CMTM8, CNGA3, CNTN2, CNTNAP4, COBL, COCH, COL13A1, COL17A1, COL19A1, COL20A1, COL4A5, COL4A6, COXFA4L2, CPB1, CPEB4, CPLX2, CPLX3, CRTAC1, CSMD2, CSMD3, CTSB, CTSV, CXCL14, CYBA, CYP26B1, CYP4X1, CYSLTR2, CYTL1, DACT2, DBX1, DCLK2, DCLK3, DDB2, DDN, DEPP1, DES, DIAPH2, DIO3, DIRAS3, DLX1, DLX2, DLX5, DLX6, DMC1, DMRTA2, DNAH2, DNAJA4, DNASE2, DPP4, DPP7, DRD2, DRGX, DTX3L, DUOX1, DUX4, DYSF, EBF1, EBF3, ECEL1, ECRG4, EDARADD, EIF2S3, EIF2S3B, ELFN2, EML6, EMX1, EMX2, EN1, ENO3, EOMES, EPB41L4A, EPHA8, EPHB6, EPSTI1, ERAP2, ERBB3, ERFL, ESPN, ESRP1, ETS1, EYA2, F2RL2, F3, FAM111A, FAM78B, FBLN5, FBLN7, FBP1, FCRLA, FEV, FGF13, FGFBP2, FGFR2, FGFR4, FHOD3, FNDC5, FOXA1, FOXA2, FOXD3, FOXO6, FOXP2, FOXP4, FREM2, FRMD1, FRMD3, FRMPD1, FSTL5, FZD1, FZD10, FZD5, FZD6, GABRG2, GAD1, GAD2, GADD45G, GALNT13, GALNT9, GAS2L3, GASK1B, GFAP, GJA1, GJB2, GJD2, GLI1, GLIS3, GLRX, GNG11, GPC4, GPD1, GPR12, GPR141, GPR153, GPR6, GPR61, GPRIN3, GRAMD1B, GRHL3, GRIN2C, GRIN3A, GRIN3B, GRM2, GRM8, GRPR, GSG1, GSX2, GUCA1B, H1-0, H1-2, H2AC15, H2BC21, H2BC5, HAPLN1, HBA1, HCN1, HECW2, HES2, HES6, HEYL, HJV, HLA-C, HNF4G, HOXA2, HOXA3, HOXB2, HOXB3, HOXB5, HOXB6, HOXB8, HOXB9, HOXD1, HOXD3, HOXD4, HOXD8, HOXD9, HRC, HRK, HS3ST2, HS3ST3A1, HS3ST3B1, HSPA12A, HSPA1A, HSPA1L, HSPA6, HSPB2, HSPB3, HSPB6, HTR1D, HTR1F, IAH1, IDO1, IFI16, IFI44, IFITM10, IGFN1, IGSF11, IGSF21, IL17B, IL7R, INHBE, INKA2, INPP5D, IP6K3, IRX1, IRX2, IRX3, IRX5, ITGB1BP2, ITGB4, ITGB6, ITGBL1, ITIH2, ITIH3, JAG2, JPH1, JSRP1, KBTBD8, KCNA1, KCNA5, KCNC3, KCNC4, KCNE5, KCNH2, KCNH7, KCNMA1, KCNN2, KCNQ3, KHDRBS3, KIF19, KIF26B, KIT, KLHL30, KLHL40, KLHL41, KREMEN2, KRT7, KRT8, KY, LAMC3, LBX1, LDB3, LGI2, LGI4, LHX1, LHX5, LHX8, LHX9, LIN7A, LINGO1, LMOD3, LMX1B, LPIN3, LRRC14B, LRRC61, LRTM1, LTK, LYNX1, MAFA, MAOB, MAPRE3, MARVELD3, MCUB, MEF2C, MLIP, MR1, MRLN, MSC, MTTP, MTUS2, MUSK, MUSTN1, MYBPC1, MYBPC2, MYBPH, MYD88, MYH14, MYH2, MYH3, MYH6, MYH7, MYH7B, MYH8, MYL1, MYL11, MYL4, MYMK, MYMX, MYO18B, MYO3A, MYO3B, MYOD1, MYOG, MYOM1, MYOM2, MYOM3, MYORG, MYOT, MYOZ2, MYPN, MYRIP, N4BP3, NALCN, NAV3, NCAM1, NDRG1, NEB, NECAB1, NECTIN4, NEFL, NEFM, NEUROD1, NEUROD2, NEUROD4, NEUROD6, NEUROG1, NEUROG2, NHLH1, NHLH2, NKAIN4, NKX1-2, NKX2-1, NLRC5, NME1-NME2, NMRK2, NNAT, NPR3, NPTX1, NPY, NPY2R, NRN1, NRXN3, NT5C1A, NTNG1, NUDT18, NUDT19, NXPH2, OLFM1, OLIG2, OSMR, OTP, P2RX3, P2RX5, PACSIN1, PAPLN, PARM1, PARP14, PARP9, PAWR, PAX1, PAX3, PAX6, PAX7, PAX8, PCDHA2, PCDHA3, PCDHA6, PCDHA9, PCDHB16, PCDHGA11, PCDHGA3, PCDHGA8, PCDHGB4, PCP4, PCSK2, PDE1B, PDE1C, PDE4C, PDLIM3, PDP1, PDPN, PDZRN4, PEG10, PEG3, PEX5L, PGAM2, PGGHG, PHF24, PHOSPHO1, PHYHIP, PIGZ, PIP5K1B, PITX1, PITX2, PIWIL2, PKHD1, PKIA, PLCL1, PLCXD1, PLD2, PLD5, PLEKHA2, PLEKHA6, PLIN4, PLS3, PMP2, PNOC, PNPO, POLA1, PON2, POU3F1, POU4F1, POU5F1, PPARGC1B, PPFIA2, PPFIA4, PPP1R13L, PPP1R1A, PPP1R3C, PPP2R2C, PRDM8, PRDX4, PRIMA1, PRKAG3, PRKCB, PRKCG, PRKG2, PRMT8, PROM1, PROS1, PRSS56, PSMB8, PTGDR2, PTGER3, PVALB, PXDNL, PYROXD2, QNG1, RAB11FIP1, RAET1E, RAPSN, RASD1, RASGRF2, RASGRP1, RASSF4, RBFOX1, RBFOX3, RBM24, REEP1, RELN, RGPD1, RGPD2, RGR, RGS1, RGS11, RGS16, RGS7, RIMS4, RNF152, RNF43, ROBO3, RORB, RPL39L, RTN2, RTN4RL1, RTN4RL2, RUNX2, RXRG, RYR1, RYR2, S100A6, SAT1, SCARA3, SCN3B, SCN4A, SCRG1, SCRT2, SCUBE1, SEC14L2, SEL1L3, SELENBP1, SEMA7A, SEPTIN4, SERPINA3, SERPINB1, SETD6, SEZ6L, SFRP4, SGCA, SH2D5, SH3GL2, SHD, SHH, SHISA2, SHISA3, SHISAL1, SIPA1L2, SIX2, SKAP2, SLA, SLC12A8, SLC17A7, SLC24A2, SLC24A3, SLC30A3, SLC32A1, SLC44A5, SLC4A4, SLC5A12, SLC6A11, SLC6A17, SLC6A20, SLC9A2, SLC9A4, SLCO1C1, SLCO2A1, SLCO3A1, SLFN11, SLFN12, SLITRK4, SMPX, SMYD1, SNCA, SNCB, SNTG2, SOCS3, SORBS2, SORL1, SOX3, SP110, SP8, SPHKAP, SPIN4, SPINT1, SPTB, SRL, SRPK3, SRRM4, SST, SSTR2, STAC3, STMN4, STYXL2, SUMF1, SV2B, SV2C, SYN2, SYN3, SYNPO2L, SYPL2, SYT2, SYT6, SYT7, SYTL5, TAC1, TACR3, TBR1, TBX1, TBX18, TCAP, TCEAL5, TCEAL6, TCHH, TCIM, TENM1, TEX15, TFAP2A, TFAP2B, TFPI2, TGIF2-RAB5IF, TGM2, TH, THBD, THEM6, THSD4, THSD7A, TLL1, TLX3, TM4SF18, TMEM132B, TMEM144, TMEM255A, TMEM63C, TMOD1, TMPRSS5, TNC, TNFRSF11B, TNFRSF1B, TNK1, TNN, TNNC1, TNNC2, TNNI1, TNNI2, TNNT1, TNNT2, TNNT3, TOX2, TP63, TPH2, TRIB1, TRIM4, TRIM54, TRIM55, TRIM63, TRIM72, TRPC4, TRPC6, TSHZ2, TSPAN7, TSPO, TSPYL5, TTN, TVP23A, TWIST2, TXNIP, UNC45B, UNC5A, UNCX, VASH2, VGLL2, VPS37B, VSX1, WDR44, WNT7B, WSCD2, XCL1, XIRP1, XIRP2, ZBTB16, ZC3HAV1, ZFP3, ZNF185, ZNF22, ZNF311, ZNF385B, ZNF439, ZNF488, ZNF492, ZNF536, ZNF558, ZNF560, ZNF572, ZNF676

Column: Supplementary_file_1.xlsx-SHARED_DEGs-Unnamed_0
Genes (292): ABCA13, ACTC1, ADGRA1, ADRA2A, ADRA2C, AFAP1L1, AMIGO2, APOL2, ARPP21, ATP2A1, ATP2B2, ATP8A1, B2M, B4GALNT3, BAMBI, BCL11B, BEND4, BHLHE22, BHLHE41, C1QTNF1, C1QTNF6, C1S, C4B, C5orf46, C6orf141, CABP7, CACNA1A, CACNA1S, CACNA2D1, CAMKV, CAVIN2, CAVIN4, CBFA2T3, CBLN1, CBLN2, CD40, CDCA7, CDH15, CDH23, CDH3, CDH7, CDHR1, CEBPD, CFB, CHRNA1, CHRNA4, CHRNA9, CHRNB4, CHST9, CLCN4, CLEC18B, CLIC5, CMTM8, COL19A1, CPLX2, CXCL14, CYBA, DDN, DES, DIO3, DIRAS3, DLX1, DLX2, DLX5, DLX6, DMRTA2, DPP4, DRD2, DTX3L, DYSF, ECEL1, ELFN2, EML6, EMX1, EMX2, EN1, ENO3, EOMES, EPSTI1, ERBB3, ETS1, F3, FAM78B, FBLN5, FGFR2, FOXD3, FOXO6, FOXP2, FREM2, FRMD3, FSTL5, FZD5, FZD6, GABRG2, GALNT13, GASK1B, GJA1, GLI1, GLIS3, GLRX, GNG11, GPD1, GPR12, GRHL3, GRM2, GRPR, GSX2, H2BC21, HAPLN1, HECW2, HES2, HLA-C, HOXB2, HOXB3, HOXB5, HOXB6, HOXB9, HRC, HSPA12A, HSPA6, HTR1D, IFI16, IGSF21, IL7R, INPP5D, IRX1, IRX2, IRX3, IRX5, ITGB4, ITIH3, JPH1, KCNH7, KCNQ3, KIF19, KIF26B, KIT, KREMEN2, KRT7, KRT8, LBX1, LDB3, LGI2, LHX8, LHX9, LIN7A, LTK, MAOB, MEF2C, MLIP, MSC, MYH3, MYH7, MYL11, MYL4, MYOG, MYOM1, MYOM2, MYOZ2, MYRIP, NALCN, NEB, NEUROD1, NEUROD2, NEUROD4, NEUROD6, NEUROG1, NEUROG2, NHLH1, NKX2-1, NLRC5, NPTX1, NPY, NPY2R, NRN1, NRXN3, NTNG1, NXPH2, OSMR, OTP, PAPLN, PARP14, PAWR, PAX6, PCDHA2, PCP4, PCSK2, PDPN, PEG10, PEG3, PGAM2, PHF24, PHYHIP, PIP5K1B, PLD5, PLIN4, PLS3, PMP2, PNOC, POU3F1, PPARGC1B, PPFIA4, PRDM8, PRKCB, PRKCG, PRKG2, PROS1, PSMB8, PXDNL, RAB11FIP1, RASGRF2, RASSF4, RBFOX1, RBFOX3, RGPD2, RGR, RGS11, RGS7, RORB, RTN4RL1, RTN4RL2, RUNX2, RYR1, RYR2, S100A6, SAT1, SCRG1, SCRT2, SCUBE1, SEMA7A, SERPINA3, SERPINB1, SETD6, SFRP4, SH2D5, SH3GL2, SHD, SHH, SHISA2, SKAP2, SLA, SLC12A8, SLC17A7, SLC24A2, SLC32A1, SLC6A20, SLC9A2, SLCO2A1, SLFN11, SLFN12, SMYD1, SNCA, SNCB, SOCS3, SORL1, SOX3, SPHKAP, SPINT1, SRPK3, SSTR2, SUMF1, SYN2, SYN3, SYPL2, SYT6, SYTL5, TBR1, TENM1, TFAP2A, TFPI2, TGM2, THSD4, THSD7A, TM4SF18, TMEM132B, TMEM144, TNFRSF1B, TNK1, TNNC1, TNNC2, TNNI1, TNNT1, TOX2, TRPC4, TSHZ2, TSPYL5, TTN, TVP23A, TXNIP, UNC5A, VASH2, ZNF560

Column: Supplementary_file_2.xlsx-IPA_URA_PSEN1E280A-Regulator
Genes (760): ABHD17B, ABL1, ACADVL, ACE2, ACKR3, ACOX1, ACTN4, ACTR5, ACVR1, ADA, ADAM17, ADAMTS12, ADAMTS18, ADAMTSL2, ADGRF5, ADGRG1, ADM2, AGT, AHSG, AKT1, AKTIP, ALB, ALDH1A2, ALDH1A3, ALDH2, ALOX12, ALPK1, ANGPT2, ANKRD17, APBB1, APEX1, APOE, APP, AR, ARHGDIG, ARID2, ARID4B, ARL3, ARNT, ARNT2, ARRB2, ATE1, ATF2, ATF4, ATF6, ATOH8, ATP8B1, ATXN3, AVP, AXL, BACE1, BACH2, BAG1, BAHCC1, BANF1, BCL2, BCOR, BHLHE40, BMI1, BMP2, BMP4, BMP6, BMP7, BMX, BRCA1, BRD4, BSG, BTG1, BTK, C1QA, C5, C5AR1, C9orf72, CAMK4, CAMP, CAT, CAV1, CBL, CBX5, CBX7, CCDC92, CCL18, CCL2, CCL5, CCN1, CCN2, CCND1, CCR2, CD14, CD28, CD36, CD38, CD40, CD40LG, CD44, CDCA8, CDH11, CDH4, CDK19, CEBPB, CEBPD, CES1, CGAS, CH25H, CHRM1, CHUK, CIRBP, CITED2, CKAP4, CLEC4G, CLK1, CMTM3, CMTR1, CNTF, COL18A1, COL5A1, CR1L, CREB1, CREBBP, CRP, CRYAB, CSF1, CSF1R, CSF2, CSF3, CTF1, CTHRC1, CTNNB1, CTSG, CUL3, CXCL12, CXCL8, CXCR4, CYBA, CYBB, DACT3, DDB1, DDR1, DDR2, DDT, DDX21, DELE1, DGCR8, DHX9, DOCK8, DUOXA1, DUSP1, E2F1, EBF2, ECSIT, EDN1, EDNRA, EED, EFNA3, EFNA4, EGF, EGFL6, EGFR, EGR1, EHMT1, EIF2AK2, EIF2AK3, EIF4E, EIF5A2, ELF3, ELK1, ELL2, EOMES, EP300, EPAS1, EPHB1, ERBB2, ERN1, ERVW-1, ESR1, ESR2, ESRRA, ETS1, ETS2, ETV2, ETV3, ETV4, ETV6, ETV7, EXT1, EYA1, F10, F2, F2R, F2RL1, F7, FABP6, FBF1, FBXW7, FCGR2A, FERMT2, FGF10, FGF19, FGF2, FGF7, FGF8, FGF9, FGFR1, FHIT, FHL2, FKBP10, FLCN, FLI1, FN1, FNIP1, FOS, FOSL1, FOSL2, FOXA1, FOXA2, FOXC1, FOXC2, FOXF1, FOXL2, FOXM1, FOXO1, FZD7, FZD8, FZD9, GAB2, GABARAP, GABARAPL1, GABARAPL2, GAS6, GAST, GATA4, GCDH, GCG, GDF2, GFI1, GH1, GLB1, GLIS1, GLIS2, GLIS3, GMNN, GNA13, GNAI3, GNB1, GNRH1, GPC1, GPER1, GPNMB, GPX8, GRP, GSDMD, GSDME, GSK3A, GSR, H2AB3, HAND2, HBEGF, HECTD2, HELLS, HEY2, HGF, HIBCH, HIF1A, HIVEP1, HLX, HMG20A, HMGB1, HMGB3, HMGXB4, HNF4A, HNF4G, HOXB3, HOXB4, HOXC9, HOXD3, HRAS, HRG, HTATIP2, HTT, ICAM1, ID1, IFI16, IFNA1, IFNA2, IFNAR1, IFNAR2, IFNB1, IFNE, IFNG, IFNGR1, IFNL1, IGF1, IGF1R, IGF2, IGF2BP1, IGF2BP2, IGFBP2, IGFBP5, IHH, IKBKB, IKBKG, IKZF1, IKZF3, IL12B, IL13, IL15, IL17A, IL17F, IL18, IL19, IL1A, IL1B, IL1R1, IL1RN, IL2, IL20, IL21, IL22, IL24, IL27, IL3, IL32, IL33, IL4, IL5, IL6, IL6R, INHBA, IPMK, IRF1, IRF3, IRF6, IRF7, IRF9, IRGM, IRX2, ITGA11, ITGA5, ITGAV, ITGB1, JAG1, JAK1, JAK2, JUN, JUNB, KAT2B, KAT6A, KAT6B, KCNJ10, KCNQ1, KDM1A, KDM3A, KDM4D, KDM6A, KHSRP, KIF26B, KITLG, KL, KLF2, KLF4, KLF6, KMT2A, LACTB, LAMA4, LAMA5, LAMC1, LAS1L, LCOR, LDAH, LEP, LGALS1, LGALS3, LGALS9, LHX2, LIF, LILRB1, LIMS1, LIPA, LIPT1, LLGL2, LOXL1, LTA, LTB4R2, MACROH2A1, MAEL, MAOA, MAP2K1, MAP2K3, MAP2K4, MAP3K1, MAP3K14, MAP3K3, MAP3K5, MAP3K8, MAP4K1, MAPK14, MAPK3, MAPK7, MAPK8, MAPK9, MAPKAPK2, MAPT, MAVS, MAZ, MDK, MED12, MED15, MEF2A, MEF2C, MEF2D, MEIS2, MEMO1, MEOX2, MET, METTL3, MFGE8, MFN1, MFSD12, MGAT1, MIA2, MIF, MITF, MKNK1, MMP1, MMP12, MMP19, MMP9, MNT, MOGAT2, MRAS, MRTFA, MRTFB, MTOR, MUC1, MVP, MYADM, MYCN, MYD88, MYH9, MYO6, MYOC, MYOCD, MYOD1, NAB2, NAE1, NAGLU, NAMPT, NCF1, NCOA3, NEIL2, NET1, NFATC1, NFATC3, NFE2L2, NFKB1, NFKBIA, NFYA, NGEF, NGF, NKX2-3, NLRC5, NME1, NOG, NONO, NOS2, NOSTRIN, NOX1, NOX4, NPC1, NPM1, NPR1, NR0B2, NR1D1, NR1H3, NR1I2, NR1I3, NR2F1, NR5A2, NRG1, NRTN, NSUN6, NTF3, NUAK1, NUMB, NUPR1, OCLN, ODC1, OLIG2, OSM, OTUB1, OTULIN, P2RY2, P2RY4, PACC1, PAF1, PARP9, PARPBP, PBRM1, PC, PCDH11Y, PDCD10, PDCD4, PDGFB, PDGFC, PDGFRB, PDHA1, PDX1, PEAR1, PGF, PGK1, PIK3CD, PIN1, PIWIL4, PKD1, PKM, PLA2G4A, PLAG1, PLAT, PLEKHH2, PLG, PLK2, PML, PNPLA2, POLR2M, POSTN, POU2AF1, PPARD, PPARGC1A, PPM1A, PPP2CA, PPP3CA, PPRC1, PRDM1, PRDX6, PRG4, PRKAA2, PRKCA, PRKCB, PRKCD, PRKCE, PRKCQ, PRKCSH, PRKCZ, PRKD1, PRL, PRMT1, PRMT5, PRRT2, PRRX1, PSMB11, PTGES3, PTH, PTHLH, PTK2, PTPN1, PTPN3, PTPRD, RAC1, RAD21L1, RAF1, RASSF1, RC3H1, REL, RELA, RELB, RET, RETN, RETNLB, RHO, RHOA, RHOC, RIGI, RIPK2, RIPK3, RIPOR3, RNASEH2B, RNF138, RNF187, RNF5, ROCK1, ROCK2, RPL22, RPS6KA5, RPTOR, RRAS2, RRM1, RUNX2, RUNX3, RXRB, S1PR2, S1PR3, SAFB, SAFB2, SALL4, SASH1, SCD, SCGB1A1, SCUBE3, SEL1L, SEMA7A, SENP1, SERPINB3, SETD2, SFTPA1, SH3BP2, SHH, SIAH2, SIM1, SIRT1, SIX1, SIX5, SKIC2, SLC15A4, SLC2A1, SLC40A1, SLC6A4, SLC8A2, SMAD1, SMAD2, SMAD3, SMARCA4, SMARCA5, SMARCB1, SMARCD3, SMC1B, SMCR8, SMO, SOAT1, SOCS1, SOCS3, SOD1, SORL1, SOX1, SOX3, SOX4, SP1, SP110, SP3, SPDEF, SPG21, SPHK1, SPI1, SPP1, SRA1, SRC, SREBF1, SRF, SS18, SSTR2, STAG2, STAG3, STAT1, STAT2, STAT3, STAT6, STEAP3, STING1, STUB1, STX18, SUCNR1, SUV39H1, SYVN1, TAC1, TAC4, TAF4B, TAFAZZIN, TAP1, TBK1, TBX3, TBX5, TBXT, TCF3, TCF7L2, TEAD1, TEAD2, TEAD3, TEAD4, TEK, TERT, TFRC, TGFA, TGFB1, TGFB2, TGFB3, TGFBR1, TGM2, THBS1, THEM6, THPO, THRA, TICAM1, TIFA, TIMP3, TLN1, TLR2, TLR3, TLR4, TLR7, TLR9, TNC, TNF, TNFAIP3, TNFSF11, TNFSF12, TNFSF13B, TNFSF14, TNFSF15, TNIK, TNIP1, TOPBP1, TP53, TP73, TPM3, TRA2B, TRAF3IP2, TRAF6, TREM1, TREM2, TREX1, TRIM21, TRIM24, TRIM26, TRIM38, TRPA1, TRPM7, TSC1, TSC2, TSLIG3B, TSPO, TTC8, TWIST1, TYK2, TYROBP, UBA1, UBAP1, UCP1, USF2, USP1, USP14, USP18, USP21, USP36, USP8, VEGFA, VIM, VTN, WDR73, WNT1, WNT3A, WNT7A, WT1, XBP1, YAP1, YBX1, ZBP1, ZBTB10, ZBTB18, ZBTB48, ZNF217, ZNF750

Column: Supplementary_file_2.xlsx-IPA_URA_APPdp-Regulator
Genes (67): ACTR5, AKTIP, ARID4A, ASCL1, BDNF, CDHR1, CNTF, DLX2, DLX5, DNMT3A, DNMT3B, DUOXA1, EFEMP1, EPHB4, ESRRA, ESRRG, FGF8, FNIP1, FTO, GADD45G, GATA4, GATA5, GLB1, GLI3, HAND2, HMGN5, HMOX2, HTT, IFNG, IGF1, IHH, IL1B, INSR, KDM5A, KLF4, LRRC10, MEF2A, MEF2C, MYOCD, MYOD1, MYOG, NEUROD1, NFYC, NKX2-3, NTRK1, OSM, POU5F1, PPARGC1A, PRDM8, RB1, RET, RYK, SHH, SIX1, SMARCA4, SMTNL1, SNAI2, SRF, STAT1, SUPT16H, TBX5, THRA, TNF, TNFRSF12A, TOR1AIP1, TREX1, WNT11

Column: Supplementary_file_2.xlsx-AD_Regulators_PSEN1_E280A-Regulator_PSEN1_E280A
Genes (20): APBB1, APOE, APP, BACE1, CAMP, CREB1, CREBBP, EGR1, HIF1A, IL1B, NFKB1, NFKBIA, NGF, PPARGC1A, RAC1, RPTOR, RXRB, SP1, TREM2, TYROBP
